Source: Rummagene, which extracts columns of genes from supplementary tables. Genes are given as human symbols even where the study used another organism, and not in the table's order.

Genes (44): ADGRV1, AHNAK2, ALMS1, APC, ATP12A, DNAH8, DYNC2H1, FAT3, FNDC1, H2AC8, H2BC21, HCFC1, HSP90AA1, ITPR1, KIF26B, MAST4, MBP, MKI67, MYCBP2, NAV2, NAV3, OBSCN, ONECUT2, PCLO, PGK1, PLEC, PLIN4, PPRC1, RANBP2, RBM15, SHANK2, SLC25A5, SPTAN1, TACC2, TICRR, TLN1, TTC28, TUBA4A, UBR5, UCHL1, USP24, USP34, UTY, VCAN
Column: srep11138.nxml--GENE_SYMBOL
Caption: determined the five most significantly annotated upstream regulators by using z-scores and p values (**Table 2**)  Annotated upstream regulators listed according to z-scores and p valuesZAP70IGF1BDNFMYCCyclosporin A

Genes (35): ANKRD36, APOB, BOD1L1, CAMK2A, CKB, COL12A1, CRMP1, DMD, DST, ECPAS, ENO3, FAT1, GFAP, GPR179, HEATR5B, HMCN1, MAST4, MBP, MDH2, MKI67, MUC16, NAV1, NSF, PGAM1, PKM, POTEE, SON, SPTAN1, TRRAP, TUBB, TUBB1, TUBB6, USF3, UTY, XIRP2
Column: srep11138.nxml--GENESYMBOL

Paper: PMC4462342
